Paper: PMC2980349
Gene lists read by software from the paper's tables and supplementary files (Rummagene). Names were converted to human gene symbols, whatever the organism studied; row order is not kept.

Column: v1.xml-Table_4-Unnamed_0
Genes (5): IL2, IL4, IL5, IL6, IL10
